Paper: PMC9883471
Source: Rummagene, which extracts columns of genes from supplementary tables. Genes are given as human symbols even where the study used another organism, and not in the table's order.

Column: 41598_2023_Article_28518.nxml--No
Caption: Table **9**  Carbon emission shared by generators under three different allocation methodsCase 1 (Unit share equally)G1G2G3G4G5G6G7G8
Genes (6): PRB3, GPANK1, MSH5, CLIC1, C6orf47, BAG6
